Paper: PMC10726519
Gene lists read by software from the paper's tables and supplementary files (Rummagene). Names were converted to human gene symbols, whatever the organism studied; row order is not kept.

Column: 13073_2023_1271_MOESM1_ESM.xlsx-Table_S2-Table_S2_157_hearing_loss_related_genes_included_in_the_CDGC-HL_panel
Caption: a SNPscan assay (Shanghai Genesky Biotech, Shanghai, China), including 96 single nucleotide variants (SNVs), **1**  Additional file 1: Table S1. List of 115 SNVs and three CNVs in SNPscan assay. Table S2. 157 hearing loss related genes included in the CDGC-HL panel. Table S3. 9,050 variants included in this study. Table S4. Allele frequency thresholds for variants could reach p-value<0.05 with different case sample size. Table S5. Variants in truth subset 1. Table S6. Variants in truth subset 2. Table S7. Variants in truth subset 3. Table S8. Evaluation metrics and positive likelihood ratio with different cutoffs in Truth Subset 1 and Truth Subset 3. Table S9. Summary of variants meeting the proposed PS4 thresholds. Table S10. The clinical and genetic findings of the 8 patients with upgraded P/LP variants. Table S11. CNVplex results of F3:II-1. Table S12. Correlation between PS4 and PM3 in the truth subset 3
Genes (156): ABHD12, ACTG1, ADCY1, ADGRV1, AIFM1, ALMS1, ATP6V1B1, ATP6V1B2, BCS1L, BDP1, BSND, BTD, CABP2, CACNA1D, CCDC50, CDH23, CEACAM16, CEMIP, CHD7, CIB2, CISD2, CLDN14, CLIC5, CLPP, CLRN1, COCH, COL11A1, COL11A2, COL1A1, COL2A1, COL4A3, COL4A4, COL4A5, COL4A6, COL9A1, COL9A2, COL9A3, CRYM, DCDC2, DIABLO, DIAPH1, DIAPH3, DNMT1, DSPP, EDN3, EDNRB, ELMOD3, EPS8, EPS8L2, ESPN, ESRRB, EYA1, EYA4, FGF3, FGFR1, FGFR2, FGFR3, FOXI1, GATA3, GIPC3, GJA1, GJB2, GJB3, GJB6, GPSM2, GRHL2, GRXCR1, GRXCR2, GSDME, HARS1, HARS2, HGF, HOMER2, HSD17B4, ILDR1, KARS1, KCNE1, KCNJ10, KCNQ1, KCNQ4, KITLG, LHFPL5, LMX1A, LOXHD1, LRTOMT, MARVELD2, MET, MITF, MSRB3, MYH14, MYH9, MYO15A, MYO1A, MYO1C, MYO1F, MYO3A, MYO6, MYO7A, NDP, NLRP3, OPA1, OSBPL2, OTOA, OTOF, OTOG, OTOGL, P2RX2, PAX3, PCDH15, PDZD7, PEX6, PJVK, PNPT1, POU3F4, POU4F3, PRPS1, PTPRQ, RAI1, RDX, RIPOR2, S1PR2, SEMA3E, SERPINB6, SERPINF1, SIX1, SIX5, SLC17A8, SLC22A4, SLC26A4, SLC26A5, SLC44A4, SMPX, SNAI2, SOX10, STRC, SYNE4, TBC1D24, TCOF1, TECTA, TIMM8A, TJP2, TMC1, TMEM132E, TMIE, TMPRSS3, TNC, TPRN, TRIOBP, TSPEAR, TWNK, USH1C, USH1G, USH2A, WBP2, WFS1, WHRN

Column: 13073_2023_1271_MOESM1_ESM.xlsx-Table_S3-Table_S3_9_050_variants_included_in_this_study; 13073_2023_1271_MOESM1_ESM.xlsx-Table_S5-Table_S5_Variants_in_truth_subset_1; 13073_2023_1271_MOESM1_ESM.xlsx-Table_S6-Table_S6_Variants_in_truth_subset_2; 13073_2023_1271_MOESM1_ESM.xlsx-Table_S7-Table_S7_Variants_in_truth_subset_3
Genes (65): ADCY1, BDP1, BSND, CABP2, CDH23, CEACAM16, CEMIP, CIB2, CLDN14, CLIC5, COL11A2, DCDC2, ELMOD3, EPS8, EPS8L2, ESPN, ESRRB, GIPC3, GJB2, GJB6, GRXCR1, GRXCR2, HGF, ILDR1, KARS1, LHFPL5, LOXHD1, LRTOMT, MARVELD2, MET, MSRB3, MYO15A, MYO3A, MYO6, MYO7A, OTOA, OTOF, OTOG, OTOGL, PCDH15, PDZD7, PJVK, PNPT1, PTPRQ, RDX, RIPOR2, S1PR2, SERPINB6, SLC22A4, SLC26A4, SLC26A5, STRC, SYNE4, TBC1D24, TECTA, TMC1, TMEM132E, TMIE, TMPRSS3, TPRN, TRIOBP, TSPEAR, USH1C, WBP2, WHRN

Column: 13073_2023_1271_MOESM1_ESM.xlsx-Table_S9-Table_S9_Summary_of_variants_meeting_the_proposed_PS4_thresholds
Genes (62): ADCY1, BDP1, BSND, CABP2, CDH23, CEACAM16, CEMIP, CIB2, CLDN14, COL11A2, DCDC2, ELMOD3, EPS8, EPS8L2, ESPN, ESRRB, GJB2, GJB6, GRXCR1, HGF, ILDR1, KARS1, LHFPL5, LOXHD1, LRTOMT, MARVELD2, MET, MSRB3, MYO15A, MYO3A, MYO6, MYO7A, OTOA, OTOF, OTOG, OTOGL, PCDH15, PDZD7, PJVK, PNPT1, PTPRQ, RDX, RIPOR2, S1PR2, SERPINB6, SLC22A4, SLC26A4, SLC26A5, STRC, SYNE4, TBC1D24, TECTA, TMC1, TMEM132E, TMIE, TMPRSS3, TPRN, TRIOBP, TSPEAR, USH1C, WBP2, WHRN
